Paper: PMC12174103
Gene lists read by software from the paper's tables and supplementary files (Rummagene). Names were converted to human gene symbols, whatever the organism studied; row order is not kept.

Column: fphar-16-1587675.nxml-TABLE_1-Proteins
Genes (5): NEDD4, NEDD4L, ITCH, WWP2, WWP1

Column: fphar-16-1587675.nxml-TABLE_1-Substrates
Genes (15): VDAC2, IGF1R, KLF5, TRAF4, SLC7A11, ERBB3, FOXO1, NOTCH1, LATS1, PTEN, CXCR4, WBP2, YAP1, DAB2IP, TFRC
